Gene lists read by software from the paper's tables and supplementary files (Rummagene). Names were converted to human gene symbols, whatever the organism studied; row order is not kept.

Genes (6): EGR2, SP1, CUX1, GAPDH, CDK2, PCNA
Column: animals-14-00429.nxml-Table_1-Gene

Paper: PMC10854491
